Paper: PMC2861645
Gene lists read by software from the paper's tables and supplementary files (Rummagene). Names were converted to human gene symbols, whatever the organism studied; row order is not kept.

Column: 1477-5956-8-22-S2.XLS-Supplementary_Table_2-Unnamed_2
Caption: Our AP-MS experiments resulted in the identification of 133 protein interactors of PARP-1, PARP-**2**  Additional file 2Excel spreadsheet, Immunoprecipitation data for each interactor identified by affinity-purification mass spectrometry (AP-MS)  Click here for file
Genes (128): ABCF1, AHSG, ALDOA, ANAPC1, ANAPC2, ANAPC4, ANAPC5, ANAPC7, ANXA2, ATP5F1B, BCLAF1, BIRC6, CAPRIN1, CCT8, CDC16, CDC23, CDC27, CHCHD3, CTTN, DARS2, DDX3X, DDX42, DDX5, DDX50, DHX15, DHX9, DNAJC13, EEF1A1, EEF1G, EEF2, EFTUD2, EIF2S1, EIF2S3, ENO1, FMR1, FXR1, FXR2, H1-3, HNRNPA1, HNRNPA2B1, HNRNPC, HNRNPK, HNRNPM, HNRNPU, HSP90AA1, HSP90AB1, HSP90B1, HSPA5, HSPA8, HSPD1, IGF2BP2, ILF2, ILF3, IMMT, LBR, LDHA, LDHB, LIG3, LUZP1, MDH2, NFKB1, NONO, NUCLEOLIN, NUFIP2, PABPC1, PABPC4, PARG, PARP1, PARP2, PCBP1, PFN1, PHB2, PKM, PRC1, RACGAP1, RBM14, RBMX, RFC1, RFC2, RFC3, RFC4, RFC5, RPA1, RPL10A, RPL14, RPL23, RPL28, RPL3, RPL4, RPL5, RPL7A, RPLP0, RPS11, RPS13, RPS14, RPS16, RPS25, RPS3, RPS3A, RPS4X, RPS8, RPS9, SAMM50, SF3A1, SF3B1, SF3B2, SNRNP200, SYNCRIP, THOC1, THOC2, THOC5, THOC6, THRAP3, TRIM21, TRIM33, TUBA1A, TUBA1C, TUBB, TUBB4B, TUT4, VDAC1, VDAC2, VPS33B, XRCC5, XRCC6, YBX1, YWHAZ, ZNF609

Column: 1477-5956-8-22-S3.XLS-Supplementary_Table_3-Unnamed_3
Caption: Interestingly, the interactors of PARP-1, PARP-2 and PARG listed in Additional file 2 include 5**3**  Additional file 3Excel spreadsheet, Known poly(ADP-ribose)-binding proteins (or acceptors of poly(ADP-ribosyl)ation modification) that were immunoprecipitated with either PARP-1, PARP-2 or PARG  Click here for file
Genes (49): CAPRIN1, DDX5, DHX15, DHX9, EFTUD2, EIF2S3, EIF4A1, H1-2, HNRNPA1, HNRNPA2B1, HNRNPC, HNRNPK, HNRNPM, HNRNPU, IGF2BP2, ILF2, ILF3, IMMT, LIG3, LMNA, NFKB1, NONO, PABPC1, PARP1, PARP2, PCBP1, PHB2, PURA, RBMX, RFC4, RPL10A, RPL14, RPL23, RPL24, RPL5, RPLP0, RPS11, RPS25, RPS3, RPS3A, SF3B1, SNRNP200, SYNCRIP, TCP1, TUBB4B, VDAC1, VDAC3, XRCC5, XRCC6
